Source: Rummagene, which extracts columns of genes from supplementary tables. Genes are given as human symbols even where the study used another organism, and not in the table's order.

Genes (60): ABTB3, ADAM12, ARHGAP22, ARHGAP42, ARHGEF10, CD24, CD7, CDH3, CHRNA6, COL8A2, CSMD1, CTNND1, CXCL16, EEIG2, FAM177B, FCGR2A, FGFBP2, FNBP1L, FRMD4B, FSTL4, GAPT, GRB7, GZMB, IFITM10, IL7R, INAVA, ITGA5, KCNMB1, LGR6, LY86, MACROD2, MAP2K6, MME, MMP7, MRC2, NHSL1, NIPAL4, NKG7, NRP2, PADI2, PDE1C, PDE3B, PDE9A, PKD1L1, PLEKHG3, POGLUT2, PRUNE2, PVR, RNF144A, SCARA5, SDK2, SKIL, SPRED2, SPRY1, TNFRSF11A, TSPAN2, UPP1, WLS, ZNF462, ZNF662
Column: Table_1.XLS-Blad1-Unnamed_5
Caption: distinct from TGF-β-induced IgA+ B cells, with a total of 447 differentially regulated transcripts (**Supplementary Table 1**)  Click here for additional data file

Genes (73): ADARB2, AIM2, AMOTL2, ARHGAP6, BCAS1, BHLHA15, BIN2, BNIP3, CCL3, CCR10, CD1C, CNTNAP1, CPNE5, CREB3L1, CTAG2, CYB561, DDX3Y, DEF8, DOK4, EHD3, EIF1AY, ENPP2, FAM43A, FCER2, GCGR, GPR15, IL32, ITGAM, KDM5D, KIAA1217, KLF2, LMO2, LOXL2, LRRC32, MB21D2, MEF2B, MIXL1, MS4A4A, MX1, MX2, NEUROG3, NOD2, NOL3, PM20D1, PTPRJ, PYCARD, RAB29, RBMS3, RGS3, RHEX, RIMBP2, RPS4Y1, S100A4, SIK1, SIT1, SLA, SLC41A1, SLC45A3, SMAGP, SMPD1, SORBS3, STARD13, TG, TGM2, TIGIT, TK2, TNFRSF1B, TRAM2, TUBB3, VCAN, WNT10A, WNT6, ZBTB32
Column: Table_2.XLS-Blad1-Supplementary_Table_2_Summary_of_80_upregulated_and_58_downregulated_genes_with_a_fold_change_1_or_-1_respectively_in_APRIL-induced_IgA_B_cells
Caption: and 147 downregulated between APRIL-induced IgA+ B cells and the TGF-β+APRIL-induced IgA+ B cells (**Supplementary Table 2**)  Click here for additional data file

Genes (57): ABTB3, ADAM12, ARHGAP22, ARHGAP42, ARHGEF17, ASIC1, ASPNAT, CD24, CDH3, CHRNA6, COL8A2, CSMD1, DEPDC7, DSP, DST, EEIG2, FAM177B, FCGR2A, FGFBP2, FNBP1L, FRMD4B, FSTL4, GRB7, GZMB, HS3ST3B1, IFITM10, IL7R, INAVA, ITGA5, KIF1A, MACROD2, MMP7, MRC2, MVB12B, NHSL1, NIPAL4, NKG7, NRP2, NYNRIN, PADI2, PDE1C, PDE3B, PDE4D, PDE9A, PLXDC2, PRUNE2, RNF144A, SCARA5, SCARF1, SDK2, SKIL, SPRY1, TLCD5, TNFRSF11A, UPP1, WLS, ZNF462
Column: Table_2.XLS-Blad1-Unnamed_5
Caption: and 147 downregulated between APRIL-induced IgA+ B cells and the TGF-β+APRIL-induced IgA+ B cells (**Supplementary Table 2**)  Click here for additional data file

Paper: PMC6587076
